Gene lists read by software from the paper's tables and supplementary files (Rummagene). Names were converted to human gene symbols, whatever the organism studied; row order is not kept.

Genes (10): ALMS1 AHNAK2 HEATR1 NBPF10 BBS1 FKRP NBPF20 ANKRD36 CCDC120 MUC4
Column: 12881_2017_418_MOESM6_ESM.xlsx-Final_1_xls-Gene_name
Caption: was used to annotate the variants. The number of variants among samples ranged from **6**  Summary of rare and inheritance pattern filtered variants identified in the family. (XLSX 12 kb)

Paper: PMC5518093
